Paper: PMC12445234
Source: Rummagene, which extracts columns of genes from supplementary tables. Genes are given as human symbols even where the study used another organism, and not in the table's order.

Column: mmc2.xlsx-Lists_of_all_genes-Unnamed_4
Genes (72): HEMK2, STIM1, MRTO4, CHPF2, PALM2AKAP2, NALCN, SH3BGRL, KCTD8, AEBP1, NCLN, PLPP4, SLIT1, RPLP0, NIPSNAP1, F2R, TUBB2B, PPCS, PITRM1, ACBD4, CHCHD5, RPL18A, ACTA1, CAV2, UPP1, SIL1, ATOX1, ANKRD24, YTHDF2, XPNPEP1, LOXL1, EMC6, TOPORS, BBS4, PDYN, MRPS5, POLR1F, KLK8, LSM6, CABIN1, TMEM248, RPS10-NUDT3, RAE1, KLHL35, PRSS35, UTP23, MARCKSL1, OSTC, DUSP6, ORAI2, MNAT1, DOK4, TMEM160, FKBPL, C1QL2, TSPYL4, TCF15, POLR1B, LRRC7, NECAB2, RPS29, MPV17L2, CSGALNACT1, RPL37, RAB14, MGAT4B, WNT4, PPT1, COA7, HDLBP, MTMR1, FCGR2A, SLC9A1

Column: mmc2.xlsx-Lists_of_all_genes-Unnamed_5
Genes (198): NPY, SIL1, SLC48A1, RPL18A, RPS29, ZNF428, PTBP2, COMMD8, THNSL2, MARK1, NOP58, CPNE4, SPTBN4, RPL7, DDN, CLSTN3, RELN, MYDGF, CBX6, NSMF, CKAP4, CD302, RAB5B, MFNG, NOP53, CHRNA4, SUB1, GNA12, MRPS24, SPTBN1, FDFT1, NPM1, SGCA, C16orf90, RALA, RPL36A, CSRP1, TMEM178B, CHD3, CHP1, ENPP4, FAHD1, GABBR1, CASP1, HSP90B1, POLL, RANGAP1, AREL1, RPS13, NRXN2, CSPG5, DMTN, PREX1, MRPL18, ASNS, HSPE1, KIF5A, DDOST, CHPF2, PCBP2, SAMD9L, CTNND2, KLHL36, SV2B, TSSC4, RHOB, LY6H, GSK3B, MBIP, TNPO2, PYGO2, ECSIT, MAP1B, MSL2, CAP1, SMARCA2, PARD6A, POU3F2, HAGH, MADD, TMCC2, ATL1, PIGS, PPP2R5B, NDUFAF5, TIMP2, PDE2A, MYO5A, ETFA, ABAT, TYW3, BAP1, RPL23, PEX5L, CSNK1G2, WDR45B, GINM1, SMIM29, CSAD, PANX2, HACE1, TENT5A, FTL, AGT, LDHA, C2CD5, GPR162, ATP6V1C1, AGTPBP1, TM7SF2, ZMYM2, ADNP, MTMR1, SLC6A6, RAPGEF4, YIF1B, DDAH1, SPEN, BRI3, RAB11FIP3, ASTN1, DDB1, PPT1, MBOAT7, HIGD2A, GPR27, EPB41L1, CITED2, RPL5, ATF5, RAB14, OPCML, TOMM22, CALN1, SLC15A4, STRADB, GTPBP8, CNIH2, ATP2B2, GAL3ST3, RNF10, PCNX4, TMEM33, ZMYM3, R3HDM2, TMEM179, PSMD9, NDFIP1, CHMP1A, PTN, KLF10, SEPTIN7, FASTK, THRB, CD59, DHRSX, EIF4A1, TNR, EPN2, RASGEF1A, CTU2, AK4, RPL37A, CLSTN1, M6PR, PSMC6, AKT1, HCFC1R1, PPT2, MLC1, UBE2S, FAM151B, RPL37, ATP5PF, PDGFA, SUSD4, ACBD4, KIF3C, RORA, HECTD4, ATP6V0E2, NDUFA5, MRTO4, TRAPPC9, TMEM131, RPS8, DDIT3, ACTB, SF3B4, NCS1, PTPRD, GLMP, VPS52, TIMM10B, BBS4, PFDN1, AGAP2, NISCH
